Paper: PMC12532132
Source: Rummagene, which extracts columns of genes from supplementary tables. Genes are given as human symbols even where the study used another organism, and not in the table's order.

Column: Table1.docx-2-Specificity
Genes (11): CD19 PTPRC CD38 FCRL4 CD24 CR2 CD34 MME SDC1 CD27 CD81
